Paper: PMC12241347
Source: Rummagene, which extracts columns of genes from supplementary tables. Genes are given as human symbols even where the study used another organism, and not in the table's order.

Column: 41598_2025_10838_MOESM1_ESM.pdf-1-Company
Genes (14): BBS9 C12orf57 C2 C3 C4A C5 C6 C7 C9 ID1 NUCLEOLIN PLAC8 SUPT20H TBL1XR1
